Paper: PMC10643363 (part 1 of 13)
Source: Rummagene, which extracts columns of genes from supplementary tables. Genes are given as human symbols even where the study used another organism, and not in the table's order.

Column: 41467_2023_43123_MOESM6_ESM.xlsx-Fig_2a-Fig_2a
Caption: Source Data
Genes (1142): AAK1, AARS1, AARS2, ABCB1, ABCB4, ABCB5, ABCC1, ABCC10, ABCC11, ABCC12, ABCC2, ABCC3, ABCC4, ABCC5, ABCC6, ABCC8, ABCC9, ABCG2, ABL1, ACAT1, ACAT2, ACBD3, ACE, ACHE, ACP3, ADAM17, ADCYAP1R1, ADORA1, ADORA2A, ADORA2B, ADORA3, ADRA1A, ADRA1B, ADRA1D, ADRA2A, ADRA2B, ADRA2C, ADRB1, ADRB2, ADRB3, AFP, AGER, AGT, AGTR1, AGTR2, AHR, AKT1S1, ALAD, ALB, ALCAM, ALDH1A1, ALK, ALOX12, ALPP, AMBP, AMHR2, AMY1A, ANPEP, ANTXR1, AOC3, APLNR, APP, AQP4, AR, ASGR1, ASGR2, ATP1A1, ATP1A2, ATP1A3, ATP1A4, ATP1B1, ATP1B2, ATP5F1A, ATP5F1B, ATP5F1C, ATP5F1D, ATP6AP2, ATP7B, ATR, AVP, AVPR1A, AVPR1B, AVPR2, B3GAT1, BACE1, BAX, BCHE, BCL2, BDKRB1, BDKRB2, BIRC5, BRD2, BRD3, BRD4, BRDT, BRS3, BSG, C1QBP, C3, CA1, CA2, CA4, CA9, CACNA1A, CACNA1B, CACNA1C, CACNA1D, CACNA1F, CACNA1S, CACNA2D1, CACNA2D2, CACNB1, CACNB2, CACNB3, CACNB4, CACNG8, CALCRL, CAMLG, CASK, CASP1, CASP10, CASP12, CASP14, CASP2, CASP3, CASP4, CASP5, CASP6, CASP7, CASP8, CASP9, CCKAR, CCKBR, CCR1, CCR5, CCR8, CD14, CD163, CD163L1, CD177, CD200R1, CD22, CD27, CD274, CD33, CD36, CD37, CD38, CD4, CD40, CD44, CD5, CD52, CD68, CD74, CD8A, CD8B, CDH1, CEACAM1, CEACAM16, CEACAM18, CEACAM19, CEACAM20, CEACAM21, CEACAM3, CEACAM4, CEACAM5, CEACAM6, CEACAM7, CEACAM8, CEP290, CGA, CGB1, CGB2, CGB3, CGB5, CGB7, CGB8, CHKA, CHKB, CHRM1, CHRM2, CHRM3, CHRM4, CHRM5, CHRNA1, CHRNA10, CHRNA2, CHRNA3, CHRNA4, CHRNA5, CHRNA6, CHRNA7, CHRNA9, CHRNB1, CHRNB2, CHRNB3, CHRNB4, CHRND, CHRNE, CHRNG, CIP2A, CKM, CLDN4, CLEC14A, CLN6, CNIH4, CNR1, CNR2, COMT, CPNE4, CPT1A, CPT1B, CPT1C, CPT2, CR2, CRCP, CRH, CRHR1, CRHR2, CSF1R, CSNK1A1, CSPG4, CTSB, CTSC, CTSK, CTSL, CTSS, CUBN, CX3CR1, CXCL8, CXCR1, CXCR3, CXCR4, CYP11B1, CYP11B2, CYP19A1, CYP1B1, CYP24A1, CYP3A4, CYP4A11, CYP4F2, CYP4F3, CYSLTR1, CYSLTR2, DARS1, DARS2, DCAF6, DCK, DDC, DEPTOR, DHDH, DLL4, DPP4, DRD1, DRD2, DRD3, DRD4, DRD5, EDA2R, EDNRA, EDNRB, EGFR, ELANE, EMCN, ENG, ENPP1, ENPP2, EPCAM, EPHB4, EPHX1, EPHX2, EPHX3, EPHX4, EPOR, EPRS1, EPX, ERBB2, ERBB3, ESR1, ESR2, EZH2, F13A1, F2R, F3, F7, FA2H, FAAH, FAP, FARS2, FARSA, FARSB, FAS, FASN, FFAR1, FGA, FGB, FGF1, FGF2, FGFBP3, FGFR1, FGFR2, FGFR3, FGG, FIBCD1, FLRT1, FLT1, FLT4, FN1, FOLH1, FOLR1, FOLR2, FOLR3, FPR1, FPR2, FPR3, FSHR, FTH1, FTL, FUT3, FUT4, GABARAP, GABBR1, GABBR2, GABRA1, GABRA2, GABRA3, GABRA4, GABRA5, GABRA6, GABRB1, GABRB2, GABRB3, GABRD, GABRE, GABRG1, GABRG2, GABRG3, GABRP, GABRQ, GABRR1, GABRR2, GABRR3, GALR3, GALT, GARS1, GC, GCG, GCK, GFAP, GGT1, GGT5, GGT6, GGT7, GGTLC1, GGTLC2, GGTLC3, GHR, GHSR, GLB1, GLP1R, GLUL, GNRH1, GNRHR, GPA33, GPC3, GPER1, GPR139, GRIA1, GRIA2, GRIA3, GRIA4, GRIK1, GRIK2, GRIN1, GRIN2A, GRIN2B, GRIN2C, GRIN2D, GRIN3A, GRIN3B, GRK3, GRM1, GRM2, GRM3, GRM4, GRM5, GRM6, GRM7, GRM8, GRPR, GSAP, GSK3A, GSK3B, GSTA1, GSTA2, GSTA3, GSTA4, GSTA5, GSTK1, GSTM1, GSTM2, GSTM3, GSTM4, GSTM5, GSTO1, GSTO2, GSTP1, GSTT1, GSTT2, GSTT2B, GSTT4, GSTZ1, GUCY2C, GUCY2D, GUSB, GYS1, GYS2, GZMB, H2AX, HARS1, HARS2, HBEGF, HCAR2, HCAR3, HCRTR1, HCRTR2, HDAC1, HDAC2, HDAC3, HDAC6, HDAC8, HIF1A, HK1, HK2, HLA-DRA, HLA-DRB1, HLA-DRB3, HLA-DRB4, HLA-DRB5, HMGCR, HNRNPA2B1, HP, HPGDS, HRH1, HRH2, HRH3, HRH4, HSD11B1, HSP90AA1, HSP90AB1, HSP90B1, HSPA12A, HSPA12B, HSPA13, HSPA14, HSPA1A, HSPA1B, HSPA1L, HSPA2, HSPA4, HSPA4L, HSPA5, HSPA6, HSPA8, HSPA9, HTR1A, HTR1B, HTR1D, HTR1E, HTR1F, HTR2A, HTR2B, HTR2C, HTR3A, HTR3B, HTR3C, HTR3D, HTR3E, HTR4, HTR5A, HTR6, HTR7, ICAM1, IDH1, IDO1, IFNAR1, IFNAR2, IFNGR1, IFNGR2, IGF1R, IGF2R, IL11RA, IL13RA2, IL1R1, IL1R2, IL2RA, IL2RB, IL2RG, IL6R, ILF3, INSR, IRAK4, ITGA1, ITGA10, ITGA11, ITGA2, ITGA2B, ITGA3, ITGA4, ITGA5, ITGA6, ITGA7, ITGA8, ITGA9, ITGAD, ITGAE, ITGAL, ITGAM, ITGAV, ITGAX, ITGB1, ITGB2, ITGB3, ITGB4, ITGB5, ITGB6, ITGB7, ITGB8, ITGBL1, ITPR1, ITPR2, ITPR3, KARS1, KCNA3, KDR, KISS1R, KIT, KL, KLK2, KLK3, KRT1, KRT10, KRT12, KRT13, KRT14, KRT15, KRT16, KRT17, KRT18, KRT19, KRT2, KRT20, KRT23, KRT24, KRT25, KRT26, KRT27, KRT28, KRT3, KRT31, KRT32, KRT33A, KRT33B, KRT34, KRT35, KRT36, KRT37, KRT38, KRT39, KRT4, KRT40, KRT5, KRT6A, KRT6B, KRT6C, KRT7, KRT71, KRT72, KRT73, KRT74, KRT75, KRT76, KRT77, KRT78, KRT79, KRT8, KRT80, KRT81, KRT82, KRT83, KRT84, KRT85, KRT86, KRT9, L1CAM, LAT, LDLR, LGALS1, LGALS3, LMNA, LOC102724197, LPL, LPO, LRP1, LRP2, LRRK2, LTB4R, LTB4R2, LTBR, LTC4S, MAOA, MAOB, MAP2K1, MAP2K2, MAP3K5, MAPK1, MAPKAP1, MAPT, MBP, MC1R, MC2R, MC3R, MC4R, MC5R, MCAM, MCHR1, MCHR2, MDM2, MED29, MET, MGLL, MGMT, MGST1, MGST2, MGST3, MLST8, MME, MMP1, MMP10, MMP11, MMP12, MMP13, MMP14, MMP15, MMP16, MMP17, MMP19, MMP2, MMP20, MMP21, MMP23B, MMP24, MMP25, MMP26, MMP27, MMP28, MMP3, MMP7, MMP8, MMP9, MPO, MRC1, MRC2, MRGPRD, MS4A1, MSLN, MTNR1A, MTNR1B, MTOR, MUC1, MUC12, MUC13, MUC15, MUC16, MUC17, MUC19, MUC2, MUC20, MUC21, MUC22, MUC3A, MUC4, MUC5AC, MUC5B, MUC6, MUC7, MYH1, MYH10, MYH11, MYH13, MYH14, MYH15, MYH2, MYH3, MYH4, MYH6, MYH7, MYH7B, MYH8, MYH9, MYO10, MYO15A, MYO15B, MYO16, MYO18A, MYO18B, MYO19, MYO1A, MYO1B, MYO1C, MYO1D, MYO1E, MYO1F, MYO1G, MYO1H, MYO3A, MYO3B, MYO5A, MYO5B, MYO5C, MYO6, MYO7A, MYO7B, MYO9A, MYO9B, NARS1, NARS2, NCAM1, NCR2, NDUFA1, NDUFA10, NDUFA11, NDUFA12, NDUFA13, NDUFA2, NDUFA3, NDUFA5, NDUFA6, NDUFA7, NDUFA8, NDUFA9, NDUFAB1, NDUFB1, NDUFB10, NDUFB11, NDUFB2, NDUFB3, NDUFB4, NDUFB5, NDUFB6, NDUFB7, NDUFB8, NDUFB9, NDUFC1, NDUFC2, NDUFS1, NDUFS2, NDUFS3, NDUFS4, NDUFS5, NDUFS6, NDUFS7, NDUFS8, NDUFV1, NDUFV2, NDUFV3, NECAB2, NELL1, NGFR, NISCH, NLRP3, NMBR, NOD2, NOS1, NOS2, NOS3, NPFFR1, NPFFR2, NPR3, NPY, NPY1R, NPY2R, NPY4R, NPY5R, NR1H2, NR1H3, NR3C1, NR3C2, NRP1, NRP2, NT5E, NTRK1, NTRK2, NTRK3, NTSR1, NTSR2, NUCLEOLIN, OGA, OGFR, OGFRL1, OLR1, OPRD1, OPRK1, OPRL1, OPRM1, ORM1, OVGP1, OXT, OXTR, P2RX1, P2RX2, P2RX3, P2RX4, P2RX5, P2RX6, P2RX7, P2RY1, P2RY11, P2RY12, P2RY13, P2RY14, P2RY2, P2RY4, P2RY6, P2RY8, PARP1, PARP10, PARP11, PARP12, PARP14, PARP15, PARP16, PARP2, PARP3, PARP4, PARP6, PARP8, PARP9, PARS2, PCNA, PCSK6, PCYT1A, PCYT1B, PDCD1, PDE10A, PDE2A, PDE4A, PDE4B, PDE4C, PDE4D, PDE5A, PDE7A, PDGFRA, PDGFRB, PECAM1, PGF, PGP, PGR, PIK3C2A, PIK3C2B, PIK3C2G, PIK3C3, PIK3CA, PIK3CB, PIK3CD, PIK3CG, PIM1, PKM, PKN1, PKN2, PKN3, PLA2G4A, PLAT, PLAU, PLAUR, PLK1, PNOC, PPARA, PPARD, PPARG, PPP2R3B, PRDX1, PRKACA, PRKACB, PRKACG, PRKAR1A, PRKAR1B, PRKAR2A, PRKAR2B, PRKCA, PRKCB, PRKCD, PRKCE, PRKCG, PRKCH, PRKCI, PRKCQ, PRKCZ, PRKD1, PRKD2, PRKDC, PRLHR, PRLR, PRNP, PROKR1, PROM1, PRR5, PRR5L, PSCA, PSG1, PTAFR, PTCH1, PTDSS1, PTDSS2, PTGDR, PTGDR2, PTGDS, PTGER1, PTGER2, PTGER3, PTGER4, PTGFR, PTGIR, PTGS1, PTGS2, PTK2, PTK7, PTPRC, PTPRCAP, RAMP1, RARA, REG3A, REN, RICTOR, ROS1, RPSA, RPTOR, RRM2, RXRA, RXRB, RXRG, RYR1, RYR3, S1PR1, S1PR2, SARS1, SARS2, SCARB1, SCN5A, SDC1, SELE, SELL, SELP, SERPINF2, SFTPA1, SFTPD, SHBG, SIGMAR1, SIRT1, SLC15A1, SLC15A2, SLC16A1, SLC16A10, SLC16A11, SLC16A12, SLC16A13, SLC16A14, SLC16A2, SLC16A3, SLC16A4, SLC16A5, SLC16A6, SLC16A7, SLC16A8, SLC16A9, SLC18A2, SLC18A3, SLC1A5, SLC22A13, SLC22A2, SLC22A5, SLC22A6, SLC22A7, SLC22A8, SLC22A9, SLC28A1, SLC28A2, SLC28A3, SLC29A1, SLC29A2, SLC29A3, SLC29A4, SLC2A1, SLC2A2, SLC2A3, SLC2A4, SLC2A5, SLC31A1, SLC34A2, SLC36A1, SLC36A2, SLC36A3, SLC36A4, SLC3A2, SLC43A3, SLC44A1, SLC44A2, SLC44A3, SLC44A4, SLC44A5, SLC47A1, SLC5A2, SLC5A3, SLC5A5, SLC5A7, SLC6A1, SLC6A11, SLC6A12, SLC6A14, SLC6A2, SLC6A3, SLC6A4, SLC6A9, SLC7A10, SLC7A11, SLC7A5, SLC7A6, SLCO1A2, SLCO1B1, SLCO1B3, SLCO1C1, SLCO2A1, SLCO2B1, SLCO3A1, SLCO4A1, SLCO4C1, SLCO5A1, SLCO6A1, SNCA, SPON2, SRD5A1, SRD5A2, SRD5A3, SSTR1, SSTR2, SSTR3, SSTR4, SSTR5, ST3GAL5, STEAP1, STS, SULT1E1, SV2A, TAAR1, TAB1, TACR1, TACR2, TACR3, TARS1, TARS2, TAX1BP3, TBXA2R, TCN1, TCN2, TDO2, TELO2, TERT, TF, TFRC, TGFA, TGFB1, TGFB2, TGFB3, TIE1, TIFAB, TIPARP, TK1, TK2, TLR4, TLR5, TMEM97, TNC, TNF, TNFRSF10A, TNFRSF10B, TNFRSF10C, TNFRSF10D, TNFRSF11A, TNFRSF11B, TNFRSF12A, TNFRSF13B, TNFRSF13C, TNFRSF14, TNFRSF17, TNFRSF18, TNFRSF19, TNFRSF1A, TNFRSF1B, TNFRSF21, TNFRSF25, TNFRSF4, TNFRSF6B, TNFRSF8, TNFSF13B, TNKS, TNKS2, TNN, TNR, TNXB, TOP1, TOP2A, TOP2B, TRAP1, TRH, TRPC5, TRPV1, TSHR, TSPAN8, TSPO, TTI1, TTR, TUBB3, TYMP, TYMS, UCK2, UTS2R, VAMP2, VCAM1, VCP, VDR, VEGFA, VEGFB, VEGFC, VEGFD, VIPR1, VIPR2, VLDLR, WDR48, XDH, YBX1, ZC3HAV1

Column: 41467_2023_43123_MOESM6_ESM.xlsx-Fig_2a-Unnamed_1
Caption: Source Data
Genes (1139): AAK1, AARS1, AARS2, ABCB1, ABCB4, ABCB5, ABCC1, ABCC10, ABCC11, ABCC12, ABCC2, ABCC3, ABCC4, ABCC5, ABCC6, ABCC8, ABCC9, ABCG2, ABL1, ACAT1, ACAT2, ACBD3, ACE, ACHE, ACP3, ADAM17, ADCYAP1R1, ADORA1, ADORA2A, ADORA2B, ADORA3, ADRA1A, ADRA1B, ADRA1D, ADRA2A, ADRA2B, ADRA2C, ADRB1, ADRB2, ADRB3, AFP, AGER, AGT, AGTR1, AGTR2, AHR, AKT1S1, ALAD, ALB, ALCAM, ALDH1A1, ALK, ALOX12, ALPP, AMBP, AMHR2, AMY1A, ANPEP, ANTXR1, AOC3, APLNR, APP, AQP4, AR, ASGR1, ASGR2, ATP1A1, ATP1A2, ATP1A3, ATP1A4, ATP1B1, ATP1B2, ATP5F1A, ATP5F1B, ATP5F1C, ATP5F1D, ATP6AP2, ATP7B, ATR, AVP, AVPR1A, AVPR1B, AVPR2, B3GAT1, BACE1, BAX, BCHE, BCL2, BDKRB1, BDKRB2, BIRC5, BRD2, BRD3, BRD4, BRDT, BRS3, BSG, C1QBP, C3, CA1, CA2, CA4, CA9, CACNA1A, CACNA1B, CACNA1C, CACNA1D, CACNA1F, CACNA1S, CACNA2D1, CACNA2D2, CACNB1, CACNB2, CACNB3, CACNB4, CACNG8, CALCRL, CAMLG, CASK, CASP1, CASP10, CASP12, CASP14, CASP2, CASP3, CASP4, CASP5, CASP6, CASP7, CASP8, CASP9, CCKAR, CCKBR, CCR1, CCR5, CCR8, CD14, CD163, CD163L1, CD177, CD200R1, CD22, CD27, CD274, CD33, CD36, CD37, CD38, CD4, CD40, CD44, CD5, CD52, CD68, CD74, CD8A, CD8B, CDH1, CEACAM1, CEACAM16, CEACAM18, CEACAM19, CEACAM20, CEACAM21, CEACAM3, CEACAM4, CEACAM5, CEACAM6, CEACAM7, CEACAM8, CEP290, CGA, CGB1, CGB2, CGB3, CGB5, CGB7, CGB8, CHKA, CHKB, CHRM1, CHRM2, CHRM3, CHRM4, CHRM5, CHRNA1, CHRNA10, CHRNA2, CHRNA3, CHRNA4, CHRNA5, CHRNA6, CHRNA7, CHRNA9, CHRNB1, CHRNB2, CHRNB3, CHRNB4, CHRND, CHRNE, CHRNG, CIP2A, CKM, CLDN4, CLEC14A, CLN6, CNIH4, CNR1, CNR2, COMT, CPNE4, CPT1A, CPT1B, CPT1C, CPT2, CR2, CRCP, CRH, CRHR1, CRHR2, CSF1R, CSNK1A1, CSPG4, CTSB, CTSC, CTSK, CTSL, CTSS, CUBN, CX3CR1, CXCL8, CXCR1, CXCR3, CXCR4, CYP11B1, CYP11B2, CYP19A1, CYP1B1, CYP24A1, CYP3A4, CYP4A11, CYP4F2, CYP4F3, CYSLTR1, CYSLTR2, DARS1, DARS2, DCAF6, DCK, DDC, DEPTOR, DHDH, DLL4, DPP4, DRD1, DRD2, DRD3, DRD4, DRD5, EDA2R, EDNRA, EDNRB, EGFR, ELANE, EMCN, ENG, ENPP1, ENPP2, EPCAM, EPHB4, EPHX1, EPHX2, EPHX3, EPHX4, EPOR, EPX, ERBB2, ERBB3, ESR1, ESR2, EZH2, F13A1, F2R, F3, F7, FA2H, FAAH, FAP, FARS2, FARSA, FARSB, FAS, FASN, FFAR1, FGA, FGB, FGF1, FGF2, FGFBP3, FGFR1, FGFR2, FGFR3, FGG, FIBCD1, FLRT1, FLT1, FLT4, FN1, FOLH1, FOLR1, FOLR2, FOLR3, FPR1, FPR2, FPR3, FSHR, FTH1, FTL, FUT3, FUT4, GABARAP, GABBR1, GABBR2, GABRA1, GABRA2, GABRA3, GABRA4, GABRA5, GABRA6, GABRB1, GABRB2, GABRB3, GABRD, GABRE, GABRG1, GABRG2, GABRG3, GABRP, GABRQ, GABRR1, GABRR2, GABRR3, GALR3, GALT, GC, GCG, GCK, GFAP, GGT1, GGT5, GGT6, GGT7, GGTLC1, GGTLC2, GGTLC3, GHR, GHSR, GLB1, GLP1R, GLUL, GNRH1, GNRHR, GPA33, GPC3, GPER1, GPR139, GRIA1, GRIA2, GRIA3, GRIA4, GRIK1, GRIK2, GRIN1, GRIN2A, GRIN2B, GRIN2C, GRIN2D, GRIN3A, GRIN3B, GRK3, GRM1, GRM2, GRM3, GRM4, GRM5, GRM6, GRM7, GRM8, GRPR, GSAP, GSK3A, GSK3B, GSTA1, GSTA2, GSTA3, GSTA4, GSTA5, GSTK1, GSTM1, GSTM2, GSTM3, GSTM4, GSTM5, GSTO1, GSTO2, GSTP1, GSTT1, GSTT2, GSTT2B, GSTT4, GSTZ1, GUCY2C, GUCY2D, GUSB, GYS1, GYS2, GZMB, H2AX, HARS1, HARS2, HBEGF, HCAR2, HCAR3, HCRTR1, HCRTR2, HDAC1, HDAC2, HDAC3, HDAC6, HDAC8, HIF1A, HK1, HK2, HLA-DRA, HLA-DRB1, HLA-DRB3, HLA-DRB4, HLA-DRB5, HMGCR, HNRNPA2B1, HP, HPGDS, HRH1, HRH2, HRH3, HRH4, HSD11B1, HSP90AA1, HSP90AB1, HSP90B1, HSPA12A, HSPA12B, HSPA13, HSPA14, HSPA1A, HSPA1B, HSPA1L, HSPA2, HSPA4, HSPA4L, HSPA5, HSPA6, HSPA8, HSPA9, HTR1A, HTR1B, HTR1D, HTR1E, HTR1F, HTR2A, HTR2B, HTR2C, HTR3A, HTR3B, HTR3C, HTR3D, HTR3E, HTR4, HTR5A, HTR6, HTR7, ICAM1, IDH1, IDO1, IFNAR1, IFNAR2, IFNGR1, IFNGR2, IGF1R, IGF2R, IL11RA, IL13RA2, IL1R1, IL1R2, IL2RA, IL2RB, IL2RG, IL6R, ILF3, INSR, IRAK4, ITGA1, ITGA10, ITGA11, ITGA2, ITGA2B, ITGA3, ITGA4, ITGA5, ITGA6, ITGA7, ITGA8, ITGA9, ITGAD, ITGAE, ITGAL, ITGAM, ITGAV, ITGAX, ITGB1, ITGB2, ITGB3, ITGB4, ITGB5, ITGB6, ITGB7, ITGB8, ITGBL1, ITPR1, ITPR2, ITPR3, KARS1, KCNA3, KDR, KISS1R, KIT, KL, KLK2, KLK3, KRT1, KRT10, KRT12, KRT13, KRT14, KRT15, KRT16, KRT17, KRT18, KRT19, KRT2, KRT20, KRT23, KRT24, KRT25, KRT26, KRT27, KRT28, KRT3, KRT31, KRT32, KRT33A, KRT33B, KRT34, KRT35, KRT36, KRT37, KRT38, KRT39, KRT4, KRT40, KRT5, KRT6A, KRT6B, KRT6C, KRT7, KRT71, KRT72, KRT73, KRT74, KRT75, KRT76, KRT77, KRT78, KRT79, KRT8, KRT80, KRT81, KRT82, KRT83, KRT84, KRT85, KRT86, KRT9, L1CAM, LAT, LDLR, LGALS1, LGALS3, LMNA, LOC102724197, LPL, LPO, LRP1, LRP2, LRRK2, LTB4R, LTB4R2, LTBR, LTC4S, MAOA, MAOB, MAP2K1, MAP2K2, MAP3K5, MAPK1, MAPKAP1, MAPT, MBP, MC1R, MC2R, MC3R, MC4R, MC5R, MCAM, MCHR1, MCHR2, MDM2, MED29, MET, MGLL, MGMT, MGST1, MGST2, MGST3, MLST8, MME, MMP1, MMP10, MMP11, MMP12, MMP13, MMP14, MMP15, MMP16, MMP17, MMP19, MMP2, MMP20, MMP21, MMP23B, MMP24, MMP25, MMP26, MMP27, MMP28, MMP3, MMP7, MMP8, MMP9, MPO, MRC1, MRC2, MRGPRD, MS4A1, MSLN, MTNR1A, MTNR1B, MTOR, MUC1, MUC12, MUC13, MUC15, MUC16, MUC17, MUC19, MUC2, MUC20, MUC21, MUC22, MUC3A, MUC4, MUC5AC, MUC5B, MUC6, MUC7, MYH1, MYH10, MYH11, MYH13, MYH14, MYH15, MYH2, MYH3, MYH4, MYH6, MYH7, MYH7B, MYH8, MYH9, MYO10, MYO15A, MYO15B, MYO16, MYO18A, MYO18B, MYO19, MYO1A, MYO1B, MYO1C, MYO1D, MYO1E, MYO1F, MYO1G, MYO1H, MYO3A, MYO3B, MYO5A, MYO5B, MYO5C, MYO6, MYO7A, MYO7B, MYO9A, MYO9B, NARS1, NARS2, NCAM1, NCR2, NDUFA1, NDUFA10, NDUFA11, NDUFA12, NDUFA13, NDUFA2, NDUFA3, NDUFA5, NDUFA6, NDUFA7, NDUFA8, NDUFA9, NDUFAB1, NDUFB1, NDUFB10, NDUFB11, NDUFB2, NDUFB3, NDUFB4, NDUFB5, NDUFB6, NDUFB7, NDUFB8, NDUFB9, NDUFC1, NDUFC2, NDUFS1, NDUFS2, NDUFS3, NDUFS4, NDUFS5, NDUFS6, NDUFS7, NDUFS8, NDUFV1, NDUFV2, NDUFV3, NECAB2, NELL1, NGFR, NISCH, NLRP3, NMBR, NOD2, NOS1, NOS2, NOS3, NPFFR1, NPFFR2, NPR3, NPY, NPY1R, NPY2R, NPY4R, NPY5R, NR1H2, NR1H3, NR3C1, NR3C2, NRP1, NRP2, NT5E, NTRK1, NTRK2, NTRK3, NTSR1, NTSR2, NUCLEOLIN, OGA, OGFR, OGFRL1, OLR1, OPRD1, OPRK1, OPRL1, OPRM1, ORM1, OVGP1, OXT, OXTR, P2RX1, P2RX2, P2RX3, P2RX4, P2RX5, P2RX6, P2RX7, P2RY1, P2RY11, P2RY12, P2RY13, P2RY14, P2RY2, P2RY4, P2RY6, P2RY8, PARP1, PARP10, PARP11, PARP12, PARP14, PARP15, PARP16, PARP2, PARP3, PARP4, PARP6, PARP8, PARP9, PARS2, PCNA, PCSK6, PCYT1A, PCYT1B, PDCD1, PDE10A, PDE2A, PDE4A, PDE4B, PDE4C, PDE4D, PDE5A, PDE7A, PDGFRA, PDGFRB, PECAM1, PGF, PGP, PGR, PIK3C2A, PIK3C2B, PIK3C2G, PIK3C3, PIK3CA, PIK3CB, PIK3CD, PIK3CG, PIM1, PKM, PKN1, PKN2, PKN3, PLA2G4A, PLAT, PLAU, PLAUR, PLK1, PNOC, PPARA, PPARD, PPARG, PPP2R3B, PRDX1, PRKACA, PRKACB, PRKACG, PRKAR1A, PRKAR1B, PRKAR2A, PRKAR2B, PRKCA, PRKCB, PRKCD, PRKCE, PRKCG, PRKCH, PRKCI, PRKCQ, PRKCZ, PRKD1, PRKD2, PRKDC, PRLHR, PRLR, PRNP, PROKR1, PROM1, PRR5, PRR5L, PSCA, PSG1, PTAFR, PTCH1, PTDSS1, PTDSS2, PTGDR, PTGDR2, PTGDS, PTGER1, PTGER2, PTGER3, PTGER4, PTGFR, PTGIR, PTGS1, PTGS2, PTK2, PTK7, PTPRC, PTPRCAP, RAMP1, RARA, REG3A, REN, RICTOR, ROS1, RPSA, RPTOR, RRM2, RXRA, RXRB, RXRG, RYR1, RYR3, S1PR1, S1PR2, SARS2, SCARB1, SCN5A, SDC1, SELE, SELL, SELP, SERPINF2, SFTPA1, SFTPD, SHBG, SIGMAR1, SIRT1, SLC15A1, SLC15A2, SLC16A1, SLC16A10, SLC16A11, SLC16A12, SLC16A13, SLC16A14, SLC16A2, SLC16A3, SLC16A4, SLC16A5, SLC16A6, SLC16A7, SLC16A8, SLC16A9, SLC18A2, SLC18A3, SLC1A5, SLC22A13, SLC22A2, SLC22A5, SLC22A6, SLC22A7, SLC22A8, SLC22A9, SLC28A1, SLC28A2, SLC28A3, SLC29A1, SLC29A2, SLC29A3, SLC29A4, SLC2A1, SLC2A2, SLC2A3, SLC2A4, SLC2A5, SLC31A1, SLC34A2, SLC36A1, SLC36A2, SLC36A3, SLC36A4, SLC3A2, SLC43A3, SLC44A1, SLC44A2, SLC44A3, SLC44A4, SLC44A5, SLC47A1, SLC5A2, SLC5A3, SLC5A5, SLC5A7, SLC6A1, SLC6A11, SLC6A12, SLC6A14, SLC6A2, SLC6A3, SLC6A4, SLC6A9, SLC7A10, SLC7A11, SLC7A5, SLC7A6, SLCO1A2, SLCO1B1, SLCO1B3, SLCO1C1, SLCO2A1, SLCO2B1, SLCO3A1, SLCO4A1, SLCO4C1, SLCO5A1, SLCO6A1, SNCA, SPON2, SRD5A1, SRD5A2, SRD5A3, SSTR1, SSTR2, SSTR3, SSTR4, SSTR5, ST3GAL5, STEAP1, STS, SULT1E1, SV2A, TAAR1, TAB1, TACR1, TACR2, TACR3, TARS1, TARS2, TAX1BP3, TBXA2R, TCN1, TCN2, TDO2, TELO2, TERT, TF, TFRC, TGFA, TGFB1, TGFB2, TGFB3, TIE1, TIFAB, TIPARP, TK1, TK2, TLR4, TLR5, TMEM97, TNC, TNF, TNFRSF10A, TNFRSF10B, TNFRSF10C, TNFRSF10D, TNFRSF11A, TNFRSF11B, TNFRSF12A, TNFRSF13B, TNFRSF13C, TNFRSF14, TNFRSF17, TNFRSF18, TNFRSF19, TNFRSF1A, TNFRSF1B, TNFRSF21, TNFRSF25, TNFRSF4, TNFRSF6B, TNFRSF8, TNFSF13B, TNKS, TNKS2, TNN, TNR, TNXB, TOP1, TOP2A, TOP2B, TRAP1, TRH, TRPC5, TRPV1, TSHR, TSPAN8, TSPO, TTI1, TTR, TUBB3, TYMP, TYMS, UCK2, UTS2R, VAMP2, VCAM1, VCP, VDR, VEGFA, VEGFB, VEGFC, VEGFD, VIPR1, VIPR2, VLDLR, WDR48, XDH, YBX1, ZC3HAV1

Column: 41467_2023_43123_MOESM6_ESM.xlsx-Fig_2a-Unnamed_4
Caption: Source Data
Genes (1149): AAK1, AARS1, AARS2, ABCB1, ABCB4, ABCB5, ABCC1, ABCC10, ABCC11, ABCC12, ABCC2, ABCC3, ABCC4, ABCC5, ABCC6, ABCC8, ABCC9, ABCG2, ABL1, ACAT1, ACAT2, ACBD3, ACE, ACHE, ACP3, ADAM17, ADCYAP1R1, ADORA1, ADORA2A, ADORA2B, ADORA3, ADRA1A, ADRA1B, ADRA1D, ADRA2A, ADRA2B, ADRA2C, ADRB1, ADRB2, ADRB3, AFP, AGER, AGT, AGTR1, AGTR2, AHR, AKT1S1, ALAD, ALB, ALCAM, ALDH1A1, ALK, ALOX12, ALPP, AMBP, AMHR2, AMY1A, ANPEP, ANTXR1, AOC3, APLNR, APP, AQP4, AR, ASGR1, ASGR2, ATP1A1, ATP1A2, ATP1A3, ATP1A4, ATP1B1, ATP1B2, ATP5F1A, ATP5F1B, ATP5F1C, ATP5F1D, ATP6AP2, ATP7B, ATR, AVP, AVPR1A, AVPR1B, AVPR2, B3GAT1, BACE1, BAX, BCHE, BCL2, BDKRB1, BDKRB2, BIRC5, BRD2, BRD3, BRD4, BRDT, BRS3, BSG, C1QBP, C3, CA1, CA2, CA4, CA9, CACNA1A, CACNA1B, CACNA1C, CACNA1D, CACNA1F, CACNA1S, CACNA2D1, CACNA2D2, CACNB1, CACNB2, CACNB3, CACNB4, CACNG8, CALCRL, CAMLG, CASK, CASP1, CASP10, CASP12, CASP14, CASP2, CASP3, CASP4, CASP5, CASP6, CASP7, CASP8, CASP9, CCKAR, CCKBR, CCR1, CCR5, CCR8, CD14, CD163, CD163L1, CD177, CD200R1, CD22, CD27, CD274, CD33, CD36, CD37, CD38, CD4, CD40, CD44, CD5, CD52, CD68, CD74, CD8A, CD8B, CDH1, CEACAM1, CEACAM16, CEACAM18, CEACAM19, CEACAM20, CEACAM21, CEACAM3, CEACAM4, CEACAM5, CEACAM6, CEACAM7, CEACAM8, CEP290, CGA, CGB1, CGB2, CGB3, CGB5, CGB7, CGB8, CHKA, CHKB, CHRM1, CHRM2, CHRM3, CHRM4, CHRM5, CHRNA1, CHRNA10, CHRNA2, CHRNA3, CHRNA4, CHRNA5, CHRNA6, CHRNA7, CHRNA9, CHRNB1, CHRNB2, CHRNB3, CHRNB4, CHRND, CHRNE, CHRNG, CIP2A, CKM, CLDN4, CLEC14A, CLN6, CNIH4, CNR1, CNR2, COMT, CPNE4, CPT1A, CPT1B, CPT1C, CPT2, CR2, CRCP, CRH, CRHR1, CRHR2, CSF1R, CSNK1A1, CSPG4, CTSB, CTSC, CTSK, CTSL, CTSS, CUBN, CX3CR1, CXCL8, CXCR1, CXCR3, CXCR4, CYP11B1, CYP11B2, CYP19A1, CYP1B1, CYP24A1, CYP3A4, CYP4A11, CYP4F2, CYP4F3, CYSLTR1, CYSLTR2, DARS1, DARS2, DCAF6, DCK, DDC, DEPTOR, DHDH, DLL4, DPP4, DRD1, DRD2, DRD3, DRD4, DRD5, EDA2R, EDNRA, EDNRB, EGFR, ELANE, EMCN, ENG, ENPP1, ENPP2, EPCAM, EPHB4, EPHX1, EPHX2, EPHX3, EPHX4, EPOR, EPRS1, EPX, ERBB2, ERBB3, ESR1, ESR2, EZH2, F13A1, F2R, F3, F7, FA2H, FAAH, FAP, FARS2, FARSA, FARSB, FAS, FASN, FFAR1, FGA, FGB, FGF1, FGF2, FGFBP3, FGFR1, FGFR2, FGFR3, FGG, FIBCD1, FLRT1, FLT1, FLT4, FN1, FOLH1, FOLR1, FOLR2, FOLR3, FPR1, FPR2, FPR3, FSHR, FTH1, FTL, FUT3, FUT4, GABARAP, GABBR1, GABBR2, GABRA1, GABRA2, GABRA3, GABRA4, GABRA5, GABRA6, GABRB1, GABRB2, GABRB3, GABRD, GABRE, GABRG1, GABRG2, GABRG3, GABRP, GABRQ, GABRR1, GABRR2, GABRR3, GALR3, GALT, GARS1, GC, GCG, GCK, GFAP, GGT1, GGT5, GGT6, GGT7, GGTLC1, GGTLC2, GGTLC3, GHR, GHSR, GLB1, GLP1R, GLUL, GNRH1, GNRHR, GPA33, GPC3, GPER1, GPR139, GRIA1, GRIA2, GRIA3, GRIA4, GRIK1, GRIK2, GRIN1, GRIN2A, GRIN2B, GRIN2C, GRIN2D, GRIN3A, GRIN3B, GRK3, GRM1, GRM2, GRM3, GRM4, GRM5, GRM6, GRM7, GRM8, GRPR, GSAP, GSK3A, GSK3B, GSTA1, GSTA2, GSTA3, GSTA4, GSTA5, GSTK1, GSTM1, GSTM2, GSTM3, GSTM4, GSTM5, GSTO1, GSTO2, GSTP1, GSTT1, GSTT2, GSTT2B, GSTT4, GSTZ1, GUCY2C, GUCY2D, GUSB, GYS1, GYS2, GZMB, H2AX, HARS1, HARS2, HBEGF, HCAR2, HCAR3, HCRTR1, HCRTR2, HDAC1, HDAC2, HDAC3, HDAC6, HDAC8, HIF1A, HK1, HK2, HLA-DRA, HLA-DRB1, HLA-DRB3, HLA-DRB4, HLA-DRB5, HMGCR, HNRNPA2B1, HP, HPGDS, HRH1, HRH2, HRH3, HRH4, HSD11B1, HSP90AA1, HSP90AB1, HSP90B1, HSPA12A, HSPA12B, HSPA13, HSPA14, HSPA1A, HSPA1B, HSPA1L, HSPA2, HSPA4, HSPA4L, HSPA5, HSPA6, HSPA8, HSPA9, HTR1A, HTR1B, HTR1D, HTR1E, HTR1F, HTR2A, HTR2B, HTR2C, HTR3A, HTR3B, HTR3C, HTR3D, HTR3E, HTR4, HTR5A, HTR6, HTR7, ICAM1, IDH1, IDO1, IFNAR1, IFNAR2, IFNGR1, IFNGR2, IGF1R, IGF2R, IL11RA, IL13RA2, IL1R1, IL1R2, IL2RA, IL2RB, IL2RG, IL6R, ILF3, INSR, IRAK4, ITGA1, ITGA10, ITGA11, ITGA2, ITGA2B, ITGA3, ITGA4, ITGA5, ITGA6, ITGA7, ITGA8, ITGA9, ITGAD, ITGAE, ITGAL, ITGAM, ITGAV, ITGAX, ITGB1, ITGB2, ITGB3, ITGB4, ITGB5, ITGB6, ITGB7, ITGB8, ITGBL1, ITPR1, ITPR2, ITPR3, KARS1, KCNA3, KDR, KISS1R, KIT, KL, KLK2, KLK3, KRT1, KRT10, KRT12, KRT13, KRT14, KRT15, KRT16, KRT17, KRT18, KRT19, KRT2, KRT20, KRT23, KRT24, KRT25, KRT26, KRT27, KRT28, KRT3, KRT31, KRT32, KRT33A, KRT33B, KRT34, KRT35, KRT36, KRT37, KRT38, KRT39, KRT4, KRT40, KRT5, KRT6A, KRT6B, KRT6C, KRT7, KRT71, KRT72, KRT73, KRT74, KRT75, KRT76, KRT77, KRT78, KRT79, KRT8, KRT80, KRT81, KRT82, KRT83, KRT84, KRT85, KRT86, KRT9, L1CAM, LAT, LDLR, LGALS1, LGALS3, LMNA, LOC102724197, LPL, LPO, LRP1, LRP2, LRRK2, LTB4R, LTB4R2, LTBR, LTC4S, MAOA, MAOB, MAP2K1, MAP2K2, MAP3K5, MAPK1, MAPKAP1, MAPT, MBP, MC1R, MC2R, MC3R, MC4R, MC5R, MCAM, MCHR1, MCHR2, MDM2, MED29, MET, MGLL, MGMT, MGST1, MGST2, MGST3, MLST8, MME, MMP1, MMP10, MMP11, MMP12, MMP13, MMP14, MMP15, MMP16, MMP17, MMP19, MMP2, MMP20, MMP21, MMP23B, MMP24, MMP25, MMP26, MMP27, MMP28, MMP3, MMP7, MMP8, MMP9, MPO, MRC1, MRC2, MRGPRD, MS4A1, MSLN, MT-ND1, MT-ND2, MT-ND3, MT-ND4, MT-ND4L, MT-ND5, MT-ND6, MTNR1A, MTNR1B, MTOR, MUC1, MUC12, MUC13, MUC15, MUC16, MUC17, MUC19, MUC2, MUC20, MUC21, MUC22, MUC3A, MUC4, MUC5AC, MUC5B, MUC6, MUC7, MYH1, MYH10, MYH11, MYH13, MYH14, MYH15, MYH2, MYH3, MYH4, MYH6, MYH7, MYH7B, MYH8, MYH9, MYO10, MYO15A, MYO15B, MYO16, MYO18A, MYO18B, MYO19, MYO1A, MYO1B, MYO1C, MYO1D, MYO1E, MYO1F, MYO1G, MYO1H, MYO3A, MYO3B, MYO5A, MYO5B, MYO5C, MYO6, MYO7A, MYO7B, MYO9A, MYO9B, NARS1, NARS2, NCAM1, NCR2, NDUFA1, NDUFA10, NDUFA11, NDUFA12, NDUFA13, NDUFA2, NDUFA3, NDUFA5, NDUFA6, NDUFA7, NDUFA8, NDUFA9, NDUFAB1, NDUFB1, NDUFB10, NDUFB11, NDUFB2, NDUFB3, NDUFB4, NDUFB5, NDUFB6, NDUFB7, NDUFB8, NDUFB9, NDUFC1, NDUFC2, NDUFS1, NDUFS2, NDUFS3, NDUFS4, NDUFS5, NDUFS6, NDUFS7, NDUFS8, NDUFV1, NDUFV2, NDUFV3, NECAB2, NELL1, NGFR, NISCH, NLRP3, NMBR, NOD2, NOS1, NOS2, NOS3, NPFFR1, NPFFR2, NPR3, NPY, NPY1R, NPY2R, NPY4R, NPY5R, NR1H2, NR1H3, NR3C1, NR3C2, NRP1, NRP2, NT5E, NTRK1, NTRK2, NTRK3, NTSR1, NTSR2, NUCLEOLIN, OGA, OGFR, OGFRL1, OLR1, OPRD1, OPRK1, OPRL1, OPRM1, ORM1, OVGP1, OXT, OXTR, P2RX1, P2RX2, P2RX3, P2RX4, P2RX5, P2RX6, P2RX7, P2RY1, P2RY11, P2RY12, P2RY13, P2RY14, P2RY2, P2RY4, P2RY6, P2RY8, PARP1, PARP10, PARP11, PARP12, PARP14, PARP15, PARP16, PARP2, PARP3, PARP4, PARP6, PARP8, PARP9, PARS2, PCNA, PCSK6, PCYT1A, PCYT1B, PDCD1, PDE10A, PDE2A, PDE4A, PDE4B, PDE4C, PDE4D, PDE5A, PDE7A, PDGFRA, PDGFRB, PECAM1, PGF, PGP, PGR, PIK3C2A, PIK3C2B, PIK3C2G, PIK3C3, PIK3CA, PIK3CB, PIK3CD, PIK3CG, PIM1, PKM, PKN1, PKN2, PKN3, PLA2G4A, PLAT, PLAU, PLAUR, PLK1, PNOC, PPARA, PPARD, PPARG, PPP2R3B, PRDX1, PRKACA, PRKACB, PRKACG, PRKAR1A, PRKAR1B, PRKAR2A, PRKAR2B, PRKCA, PRKCB, PRKCD, PRKCE, PRKCG, PRKCH, PRKCI, PRKCQ, PRKCZ, PRKD1, PRKD2, PRKDC, PRLHR, PRLR, PRNP, PROKR1, PROM1, PRR5, PRR5L, PSCA, PSG1, PTAFR, PTCH1, PTDSS1, PTDSS2, PTGDR, PTGDR2, PTGDS, PTGER1, PTGER2, PTGER3, PTGER4, PTGFR, PTGIR, PTGS1, PTGS2, PTK2, PTK7, PTPRC, PTPRCAP, RAMP1, RARA, REG3A, REN, RICTOR, ROS1, RPSA, RPTOR, RRM2, RXRA, RXRB, RXRG, RYR1, RYR3, S1PR1, S1PR2, SARS1, SARS2, SCARB1, SCN5A, SDC1, SELE, SELL, SELP, SERPINF2, SFTPA1, SFTPD, SHBG, SIGMAR1, SIRT1, SLC15A1, SLC15A2, SLC16A1, SLC16A10, SLC16A11, SLC16A12, SLC16A13, SLC16A14, SLC16A2, SLC16A3, SLC16A4, SLC16A5, SLC16A6, SLC16A7, SLC16A8, SLC16A9, SLC18A2, SLC18A3, SLC1A5, SLC22A13, SLC22A2, SLC22A5, SLC22A6, SLC22A7, SLC22A8, SLC22A9, SLC28A1, SLC28A2, SLC28A3, SLC29A1, SLC29A2, SLC29A3, SLC29A4, SLC2A1, SLC2A2, SLC2A3, SLC2A4, SLC2A5, SLC31A1, SLC34A2, SLC36A1, SLC36A2, SLC36A3, SLC36A4, SLC3A2, SLC43A3, SLC44A1, SLC44A2, SLC44A3, SLC44A4, SLC44A5, SLC47A1, SLC5A2, SLC5A3, SLC5A5, SLC5A7, SLC6A1, SLC6A11, SLC6A12, SLC6A14, SLC6A2, SLC6A3, SLC6A4, SLC6A9, SLC7A10, SLC7A11, SLC7A5, SLC7A6, SLCO1A2, SLCO1B1, SLCO1B3, SLCO1C1, SLCO2A1, SLCO2B1, SLCO3A1, SLCO4A1, SLCO4C1, SLCO5A1, SLCO6A1, SNCA, SPON2, SRD5A1, SRD5A2, SRD5A3, SSTR1, SSTR2, SSTR3, SSTR4, SSTR5, ST3GAL5, STEAP1, STS, SULT1E1, SV2A, TAAR1, TAB1, TACR1, TACR2, TACR3, TARS1, TARS2, TAX1BP3, TBXA2R, TCN1, TCN2, TDO2, TELO2, TERT, TF, TFRC, TGFA, TGFB1, TGFB2, TGFB3, TIE1, TIFAB, TIPARP, TK1, TK2, TLR4, TLR5, TMEM97, TNC, TNF, TNFRSF10A, TNFRSF10B, TNFRSF10C, TNFRSF10D, TNFRSF11A, TNFRSF11B, TNFRSF12A, TNFRSF13B, TNFRSF13C, TNFRSF14, TNFRSF17, TNFRSF18, TNFRSF19, TNFRSF1A, TNFRSF1B, TNFRSF21, TNFRSF25, TNFRSF4, TNFRSF6B, TNFRSF8, TNFSF13B, TNKS, TNKS2, TNN, TNR, TNXB, TOP1, TOP2A, TOP2B, TRAP1, TRH, TRPC5, TRPV1, TSHR, TSPAN8, TSPO, TTI1, TTR, TUBB3, TYMP, TYMS, UCK2, UTS2R, VAMP2, VCAM1, VCP, VDR, VEGFA, VEGFB, VEGFC, VEGFD, VIPR1, VIPR2, VLDLR, WDR48, XDH, YBX1, ZC3HAV1

Column: 41467_2023_43123_MOESM6_ESM.xlsx-Fig_3-Fig_3a
Caption: Source Data
Genes (53): AAK1, ABCC4, ABCC5, ALAD, AVPR1A, BCL2, CD40, CIP2A, DARS2, EPRS1, FASN, FN1, GSTM5, GSTO1, H2AX, HCRTR2, HIF1A, HSD11B1, HSPA1A, HSPA1B, HSPA4L, HTR1A, IFNGR1, LPL, MUC3A, MYO16, MYO5B, NDUFA2, NDUFB1, NDUFB2, NDUFB5, NDUFB6, NDUFB9, NPR3, P2RX6, PARP12, PCNA, PLK1, PROM1, PRR5, PTDSS1, PTGDS, RYR1, SLC16A1, SLC16A3, SLC44A5, SLC6A12, SLC7A5, SLCO2A1, SLCO5A1, SSTR2, VEGFA, YBX1

Column: 41467_2023_43123_MOESM6_ESM.xlsx-Fig_3-Fig_3c; 41467_2023_43123_MOESM4_ESM.xlsx-Supplementary_Data_7-Supplementary_Data_7_Adult_brain_Imageable_cell_type_markers; 41467_2023_43123_MOESM4_ESM.xlsx-Supplementary_Data_7-Unnamed_1
Caption: Source Data
Genes (55): ABCB1, ABCG2, AOC3, AQP4, ATP1B2, BCHE, C3, CALCRL, CD74, CPNE4, CSF1R, CX3CR1, EMCN, ENG, ENPP2, F3, FA2H, FGFR3, FLT1, FOLH1, GLUL, GPER1, GRIK1, GSTP1, HLA-DRA, HSPA1A, ITGA2, ITGA6, ITGA8, LMNA, MCAM, MGLL, MYH11, MYH9, MYO1B, MYO1E, MYO1F, NDUFB7, OLR1, P2RY12, PARP14, PCSK6, PDGFRA, PECAM1, PRKCH, PTPRC, RAMP1, SLC2A1, SLC6A12, SLC7A5, SLCO1C1, TF, TIE1, TSPO, YBX1
